Source: Rummagene, which extracts columns of genes from supplementary tables. Genes are given as human symbols even where the study used another organism, and not in the table's order.

Genes (13): CYB5R3, PPARD, ALDH2, CYP3A5, ABCA4, SLCO1B3, ALDH7A1, SLC28A1, TBXAS1, CYP27A1, CYP3A4, ABCG2, CYP2B6
Column: v1.xml-Table_2-Gene

Genes (6): CYP3A5, VKORC1, GSTP1, SLCO1B1, ERCC1, CYP2B6
Column: v1.xml-Table_8-Gene

Genes (9): MTHFR, COMT, ABCB1, APOE, CYP2B6, MTR, CYP3A5, XRCC1, ABCC4
Column: v1.xml-Table_9-Gene

Paper: PMC4684079
